Paper: PMC9326809
Gene lists read by software from the paper's tables and supplementary files (Rummagene). Names were converted to human gene symbols, whatever the organism studied; row order is not kept.

Column: v1.xml-TABLE_1-Genesymbol
Genes (23): BBS9 C8B CLIP1 CPT2 DYNC2H1 FANCA FDXR GNRHR ITPR2 MEFV MUTYH MYOCD NPHP3 NQO1 PIGV PKLR SLFN14 STRC STS STX7 SYNE1 TYR VWF
